Gene lists read by software from the paper's tables and supplementary files (Rummagene). Names were converted to human gene symbols, whatever the organism studied; row order is not kept.

Genes (9): PTMA, GH1, GDF15, MT-ATP8, HNRNPA0, FGA, DHRS2, MT-CO1, H2AC14
Column: main.nxml--Gene_Symbol
Caption: have any PPRE consensus half-site sequences within 5000 bases upstream of the respective TSS (**Table 1**)  Number of PPRE consensus half-site sequences (AGGTCA) within 5000 base pairs upstream of the transcription start site for differentially expressed genesMT-CO1MT-RNR2MT-ATP8HNRNPA0DHRS2GDF15FGAPTMAGH1PPARγH2AC14MTCO2P12

Paper: PMC9207610
